Paper: PMC10666931
Source: Rummagene, which extracts columns of genes from supplementary tables. Genes are given as human symbols even where the study used another organism, and not in the table's order.

Column: elife-91645-fig1-data1.xlsx-Sheet1-gene_name
Caption: and 9 are predicted secreted. The description of each protein target is indicated in **Figure 1—source data 1**  Description of the 65 nominated target proteins.List of all nominated proteins for which an antibody characterization report was generated. The list includes the corresponding protein name, gene name, Uniprot ID, expected subcellular distribution, number of articles referring to the protein itself, the total number of antibodies tested, the number of renewable antibodies tested, the number of companies that have provided antibodies, the cell line background used to generate a KO line, the RNA level – units are log2(TPM +1) and the DOI referring to the antibody characterization report uploaded on ZENODO or to another publication platform
Genes (64): APOE, PRDX6, TARDBP, MATR3, APP, PTN, UBQLN2, ARHGDIA, TYROBP, SOD1, VAPB, LRRK2, OPTN, SQSTM1, STX4, VPS35, TSC1, VGF, TUBA4A, TIA1, ITCH, MSN, PRKN, MAPK1, ANG, CD44, CSF1, SMOC1, DNM1, FUS, QPRT, ALS2, ATP2B1, SIGMAR1, CTSH, SLC29A1, ATXN2, SYK, PLEC, SYT1, PFN1, NEK1, TSC2, CHCHD10, NDUFS2, TBK1, CHMP2B, SFRP1, STAT5B, HTRA1, ECE1, SPG11, RXRA, SDC4, LRP1, GSN, ATXN3, TMEM106B, VCP, MDK, CAPN2, PRDX1, ANXA11, SPAST
